Gene lists read by software from the paper's tables and supplementary files (Rummagene). Names were converted to human gene symbols, whatever the organism studied; row order is not kept.

Genes (1581): GPD1L, NAIP, EEF2K, PARD6B, NIPSNAP3A, NAALADL1, MRPL13, RPL37, DMAC1, LRMDA, TOMM70, ATP23, CYP4F3, PHLDA1, IFIT5, CD177, PANX1, NRIP3, RSAD2, RNASEH2A, SHPK, REEP4, BDH2, HDDC2, USP18, TAF1B, RUVBL1, PEX3, TTYH2, KIF13B, CCNE2, ASCC3, TCN1, RBM45, CXCL10, HMOX1, DPAGT1, VRK1, TPST1, LARS1, PSMC2, GCH1, METTL16, STBD1, PWP1, SNRPA1, TNFAIP6, TRMT11, PCYOX1, MARVELD1, STAB1, CST3, ADGRE3, EIF3E, CPSF3, ETAA1, RSL1D1, LETM1, PLA2G12A, CXCR2, FUT4, HACL2, CD68, TLN2, PLIN4, TMEM52B, ANKRD36C, XPO5, ARHGAP21, ZPR1, MRPL38, SOCS6, IFI44L, ACBD6, KYNU, NOC4L, UQCC5, NUDT15, SPAG5, ENPP4, SND1, SH3RF1, CTTNBP2NL, ZNF395, MRPL1, NAA25, MRPS5, CDT1, CCR2, EIF4EBP1, SPR, PIGL, RCN1, REM2, RPS28, PADI4, DDOST, SRD5A1, KBTBD8, CBLB, DCAF13, EIF3H, VASH1, TLR5, ALDH1A1, MMS22L, NOM1, GLUD1, EAF2, TREML4, PPA1, PRIM1, STON2, SNRNP40, ADORA2B, HIRIP3, TNFRSF12A, DUSP10, CST7, BOP1, LDLRAP1, TRIAP1, GNAT2, CEP290, MED12L, FBL, PLXND1, RPL10A, HEATR3, RPL7L1, SEM1, IDO1, HLA-DMA, HSPA1A, RACK1, NT5DC3, ZNF600, LILRA6, CPT1A, EIF2S1, SNAI1, ZC3H8, GOSR2, MRPL12, TASP1, NDUFS8, GLCE, TMEM45A, NLN, SLC7A1, IER3IP1, HLA-DQB2, CFAP45, OXCT1, ZNF675, LRRC4, HEATR6, AGPS, TECPR2, CYP2S1, CAPN2, ZGRF1, FAM234B, ARMH1, NDUFAF6, DUSP12, ZDHHC21, RFK, GRAP, ZNF25, TREML2, FANCF, HBB, PEBP1, PTGER2, SCFD2, RPL29, DGAT2, QSER1, HAUS5, CLC, THOP1, PTGS2, L3MBTL2, RRP1, FPR3, MT1E, SRD5A3, SMDT1, NDUFAF8, CXXC5, HSPA6, CTSG, ACAT1, CCDC88C, EXOC3L1, CASD1, MPHOSPH6, CTSH, YIPF2, GBP3, TLR2, KDSR, HASPIN, DHX58, NUP42, MRPL17, DNAH10, TMEM176B, BST2, LGALS1, PRMT6, YBX1, AREG, RIGI, AGPAT4, TTYH3, PMAIP1, ZDHHC19, SAAL1, CD1C, VNN1, IQGAP3, RPL18A, EIF3M, G0S2, ANKRD55, TIMM13, CD180, MRPS9, RIC8B, UBA2, PPIF, DOK2, SEMA6B, ZNF77, MTDH, MRPL15, IL10, IRF8, NDUFS4, TPP2, SLC67A2, UBFD1, ABHD6, CD2, YARS1, PRXL2C, C1orf159, BUB1B, IPO9, FAH, A1BG, DDX18, LANCL2, EPS8, TTL, MTCH2, NUTF2, SLC7A5, P2RY1, MT1X, RECK, DPH6, DPP7, CAVIN2, MAP10, TIAM1, NMD3, NKG7, CD300LB, NPM1, TMEM223, ZNF532, MRPL37, LPL, ATP9A, RIN1, CFAP97, SIGLEC1, TDRD9, TMA16, FKBP5, PTRH1, S100A10, GPALPP1, ATXN10, COX7C, ZC3H7B, WDR3, GNL2, CRIP1, MORN2, FAF1, TMEM35B, BRIX1, CD4, EXOSC5, HBEGF, IFRD2, CNIH1, TACSTD2, RPL35, ZDHHC24, TOE1, FADS1, IRAK2, SPRYD4, EPHB1, ME1, PNP, IL1A, HSPE1, TBL2, R3HDM4, KCNN4, CCL3L1, DYNLT5, MRPS7, WDR18, MT2A, NSUN7, CYP4V2, EMP1, LY86, DDX10, FAM174C, ICMT, S100Z, SMIM15, NARS1, MRPS26, DBF4, KRI1, ENDOD1, ARHGEF19, MACIR, RPS27L, SLCO4C1, MANEA, NANP, SLC12A7, KIF18A, UQCC2, WDR54, KDELR1, KNTC1, KCNK5, RRP15, MPV17, USP12, DHX37, TSEN54, LYZ, MYO9A, MYG1, IL18RAP, GPR65, TRMT61B, ITGB7, CMC1, FBN2, STK32C, OLIG1, CD9, KIFC1, SH3PXD2B, RPL21, LIMD1, CYP27A1, SFXN3, PLPP3, DDIT4, LUC7L3, OAS1, B3GNT8, GSS, KLF4, ALG1, LIPN, WWC2, DDX60L, H1-10, TKFC, RPAP1, CEACAM6, AVPI1, CHIT1, NOL9, GRHPR, CYP20A1, KY, POLR1D, PFKFB2, CIMAP1B, FARSA, POLR2K, MCM5, CD69, SNRNP25, DHX32, CDPF1, TOP2A, MIPEP, SERPINB10, RRS1, DNAJC11, SLC39A3, KIF11, NIFK, CD74, NRIP1, AIM2, ANP32B, ZC2HC1A, DEFA3, GSTP1, HLA-DRA, HEBP1, ZNF593, ANXA5, ADGRG3, CAMP, TTF2, RTCB, EPB41L4A, CXCL3, RAP2A, HIGD2A, QTRT1, IFITM2, PALB2, HLA-DOA, GIMAP1, JMY, MVB12B, NUP88, RNASE6, HIVEP2, CDC20, UTP3, POLR1C, CREB3L2, HSP90B1, DNAJC9, ANXA3, AFG2A, GANC, RPL27, OAF, MEGF6, ST6GALNAC2, RPL24, ERCC4, SLFN13, CCL2, SLC2A1, MYO1E, CXCL6, MRTO4, LRG1, RPL23, EID1, EIF2B1, GIMAP2, CEACAM8, ENGASE, PTGIR, LAP3, SF3B3, ZNF614, NABP2, TUBE1, OASL, DNASE2, CIP2A, VAMP5, SGSH, IDH3A, BRCA2, ANKRD36B, USP45, CD300E, OTUD1, TMED9, AGK, SKIC3, ZNF736, ALDH1B1, NAGPA, BRIP1, GTF3C3, ATPAF2, PNO1, DAPK2, METRNL, GNA15, ATP10D, ECHS1, PFDN1, GATD1, SERPINB9, GAS6, FEN1, SLC2A6, HMGXB3, RRAS, TIMM21, IGFBP7, PDIA4, PUM3, MGST3, GPR183, CDCA2, EIF3G, DZIP1L, EXT1, CD2AP, NIBAN1, COQ5, SULT1B1, SHCBP1, WDR77, GINS2, GIMAP7, FAABTP, RTP4, MCM6, HEG1, HYCC1, GEMIN4, MRC1, FBN1, IPO5, EVL, TRIM16, CHST13, ZNF697, OPLAH, ESCO2, DPH2, AHNAK, KCNJ15, POLR3D, FARS2, RGCC, PTX3, PPL, CD52, ACAA2, MCEE, GPR180, ATP1B3, COX10, FCER1A, KBTBD7, NUP188, PNPT1, ANKRD34B, GIMAP8, PYGB, SAT2, EREG, RHOB, IGSF6, GUF1, FCGR1A, PHLDA2, C10orf88, RPS12, GNG11, IMP3, SPC25, ZNF783, LTV1, NAAA, COA4, UGCG, TMEM267, SASH1, PCOLCE2, TRMT5, CXCL8, TIMM44, SHQ1, ADCY3, WDR36, DUT, PFDN4, IFIT2, CD300C, GCNT2, POFUT1, SNX8, RRP9, LAMP3, RPL12, MESD, CYYR1, L3HYPDH, PADI2, KREMEN1, NAA15, TNF, RBBP9, HDIP1, ESPL1, TMEM144, H2BC21, SLC35B4, PDIA3, POLR2D, CYP1B1, CDKAL1, RRP1B, UAP1L1, UTP4, NUS1, ELP6, HCAR2, MFSD6, NBPF1, RPL3, PRKAG2, FZD1, BLMH, PIGM, C1QBP, CHTF18, ANXA1, CISD3, NCAPD3, CALR, PAXX, GBP6, FAM162A, ZNF644, S1PR1, RAB44, KLF10, BHLHE40, DNAJC24, PDCD11, CEACAM3, RPL37A, RPL23A, TRIO, SELENOW, ALKBH3, PPIL1, PTRHD1, NUP37, GBP5, ANKRD50, CHD7, CNDP2, C5, CALHM6, TUBG1, SOD1, BCL2L15, ARHGEF39, SIK1, TARBP1, CLIC4, IARS2, ADH5, F2RL1, TNFRSF1B, SLC26A2, CCNA2, SDC4, HEATR1, TMEM41A, ACKR3, LRP1, PXMP2, AURKAIP1, RGL4, REXO2, RASSF4, ZNF367, GRK3, CA4, ATR, FTH1, PCNT, RRM1, RPL22L1, PLEKHG1, NDUFAF4, SLC27A3, TGM3, EIF3L, WDR43, RBX1, ATAD5, DCTPP1, RP9, DHODH, NDUFB2, PTCD3, DENND11, SEC31B, POLR1F, TRIM59, TUBB1, COX6C, PSME2, ARHGAP31, SIDT2, IFI44, FCN1, CRYBG3, PIEZO1, SAMM50, SCARB2, CDK4, TROAP, RPL27A, DYNC2I1, ORC5, DUS1L, B4GALNT3, NCBP1, POGK, BLVRB, COXFA4, SCCPDH, IFITM1, ANKRD18A, SLC47A1, HMGN3, CTSO, TDP2, ZNF589, ECHDC3, LGALS2, SLC11A1, BMS1, MIOS, OAS3, BET1, GSAP, ZNF420, CAND1, ANGEL1, FNIP2, MCRIP2, DPY19L1, CKS2, MRPS28, ERCC2, KRT23, TXNRD2, DIMT1, RWDD2B, EMILIN2, ARID5B, ZEB2, AKR1B1, MMP9, INTS13, DENND6B, BPI, CCNF, HLA-DMB, PGGHG, NUAK2, SMIM24, PLEKHG2, GNPNAT1, PID1, CDCA4, NDUFA8, GINS1, PARP1, TK1, SAMHD1, MRPL19, ADCK5, FUCA2, NUCB2, STX18, H1-0, XPO4, HLA-DPB1, PRDX2, TNS3, SLC35E4, RAD50, CCNB2, PDCD5, NSMCE3, MAFB, BLTP3A, GPR84, THOC1, ELOVL3, HSPA1B, HCFC2, THG1L, AHR, ZMYM4, HLA-DQA2, CFD, NUP210, ZNF326, SRP72, ULK2, NDUFB7, SLC2A5, WDR12, NUCKS1, MRPL57, ST14, GGA2, GBP1, S1PR3, ADAP2, ARFGEF2, PDE7B, PDLIM1, SDF2L1, DUSP1, MANSC1, MCUB, SMPDL3A, DPY19L4, CUL1, OIP5, GM2A, LRRC40, PIM3, MRPL46, SPTSSA, ACOX2, DDB1, CEP19, PNPO, ACP6, GRWD1, DPYSL2, SMCO4, ITGA4, TMEM140, CPNE8, BPNT2, FAHD2A, NOP53, NUDT19, SOD2, METAP1, METTL8, KCNA3, RPS2, RIPOR2, RBP7, CXCL16, KLHL42, VARS1, MRPS18B, H2AC6, CSNK1A1L, CACNA2D4, UBE2E2, ALDH2, SLC27A1, TFF3, BATF3, ADM, CMAS, TRAIP, TNFRSF10C, CLEC11A, MRPL14, S100P, SH3TC1, FH, HDHD2, COMMD3, SOX4, MTCL2, LGALS3BP, TMEM242, ATIC, NOC3L, APRT, PCBD2, DNAAF9, RNF26, RAP2B, TPMT, CHCHD3, NBEAL1, RPS27, DDX19A, RNF144A, NIT2, IL18R1, CCR1, CD36, TMCO4, SUCLG2, URB2, KIF20A, OGFOD1, SOCS3, IMPACT, GTF2H4, IPO7, NRROS, KCTD11, TADA1, PLK1, OLFM4, SPNS3, TMEM45B, CYCS, TOR3A, SUCLA2, TMEM229B, EPRS1, RPAP2, FBLN5, PTGES, MCCC2, VAMP8, PDE4B, NCR3LG1, KNOP1, ELK4, FAM20B, CRYL1, ANKRD40, BIRC3, UFC1, TGM2, TRUB2, ACRBP, CTSW, RPL22, PLEKHG3, MBOAT2, MRPL32, SNRPA, PI3, MARCO, M6PR, MOB3B, ADO, ECH1, MRPS25, HSPA5, PAQR8, RPL4, MRPL40, CXCR1, LZTR1, PLXNB2, C1orf216, BIN2, SSH2, DPM2, VAC14, RPL7, THEM4, SRPRB, SLC18B1, TP53RK, SCN9A, ASF1A, DRC1, CXCL2, KPNA5, GPX7, GGH, MAML2, SECTM1, USP40, TSR1, EEF1A1, WWP1, FDX1, DDX55, SIRPB1, CPSF1, WDR11, SPTBN1, MGAM, NOP58, CYTIP, RPS5, RPS25, SPIN1, ALMS1, UCP2, DHRS13, SNRPD1, CDK1, SLC25A35, NAXE, COX5A, TTC5, RBM19, TMPO, PDCL3, C15orf61, CHML, TBC1D8, ZW10, SRXN1, PER1, IFI30, TBC1D9, ELK3, IL1B, COX11, DNPEP, DCLRE1B, B4GALT7, TRUB1, CENPF, SRGAP1, ARMH3, NFKBIE, GOT1, RPL30, APPL1, VILL, CCL4L2, RPIA, GMPS, SLC46A2, EEIG2, COL17A1, SACK1D, TMEM256, MRPL35, OPA3, AFG3L2, COL9A3, THOC3, OSBPL1A, DNAJC30, EIF3F, SMIM13, CEBPE, COA3, TMEM176A, RFTN1, TMEM42, MYDGF, POLE, CLEC7A, MTHFD1, ZDHHC18, F13A1, ZG16B, MRPS30, ATAD2, DPH1, TREM1, RRP7A, MAD1L1, MDN1, TMEM160, HTT, CGAS, MAPK6, TELO2, OSM, CFAP92, MRPL3, MRPL27, ESD, FUT7, ANXA4, APCDD1, HP, SDC2, ABHD15, DDB2, AQP9, CATSPER1, CYSTM1, ZFHX3, LCN2, GBP2, THEM6, GIMAP4, C3AR1, YARS2, SQLE, SLPI, PF4, KLF12, PLIN5, H1-4, NHLRC2, AKR7A2, RDH11, ABCC3, HSPB1, NECAB1, UCK2, RPS23, PDSS2, MEI1, SH2D1B, HCAR3, JPT2, C1QB, RPS29, WDR70, USE1, KLF9, ITGAX, RNASE2, NUCLEOLIN, HBA1, PILRA, RPS16, LGALS3, BTNL3, FANCG, HEMK1, SNRPF, FOLR3, IDE, C5AR1, SLC25A37, RPLP1, RTL6, FGD6, TRAM2, LRRCC1, GTSE1, POLRMT, UROS, GBP4, ADAM19, FYCO1, SLC9A9, SPRY2, SLC22A16, TENT5A, NDC80, RPL5, CMC2, HACD3, CDC42BPB, TMEM268, CEP128, TIMM50, FUCA1, PPIH, C17orf75, CAMK1, HTRA3, RGS1, KIF15, TARM1, GLOD4, SLC1A5, UTP25, DOCK4, ZBTB41, PPM1L, PRADC1, MRPS15, AARS1, LRRC8C, RPS19, CHI3L1, NECAB2, ZFP1, CRTAP, CSTF2T, DNAJC15, SMYD2, DTD2, NOPCHAP1, C8orf33, HS3ST3B1, SNX9, SYT11, RGS2, ZZZ3, MRPL41, ABCA1, RFX7, LAMB2, HIBADH, ABHD14A, SERPINF1, PAK1IP1, ABCF2, MAD2L1, POLE4, TNFSF8, ERGIC1, ATP2A2, PA2G4, NAP1L1, RPS3A, IAH1, DRG2, PDE4D, PMVK, DHX57, PSMD14, GLO1, CCDC86, AARS2, ISOC1, POLQ, ANKRD13C, MRM2, SYNJ2BP, C1QA, PLA2G15, ADA, FFAR2, SLC25A38, SPOUT1, TIGD3, RAB20, RECQL4, RAB36, DHCR24, FGD2, XPOT, SEH1L, CHN2, UBE2D4, EIF5B, MYC, ADGRD1, ASPRV1, SAP30, JUN, PLOD3, TMEM18, CAVIN3, TOMM6, ENO1, TANGO6, KCNJ2, RPS13, MMAA, MRPL34, TTC21B, MRPL48, TMT1A, RPL7A, LSM7, CNPY2, NUFIP1, AZU1, FKBP4, NEURL1, RPS18, HES1, EGR1, TNFRSF10D, DARS2, CCDC91, MS4A3, DUSP2, HLA-DRB5, NUP205, SETD7, NDUFS7, MAT2A, APLF, MCUR1, MTBP, KPNA2, CDC6, MRPL23, FTO, CLEC2B, MPEG1, SNAPC3, ERAL1, SHLD2, CAMSAP1, RPS21, CLN6, H3C4, OAS2, CREBL2, TOMM22, PRKAR2B, TRMT61A, ORM2, METTL2A, H1-3, NIPAL2, IL27RA, FHIP2B, CLN8, PIGU, TMT1B, LHFPL2, UPB1, LILRB5, EEA1, PGLYRP1, VENTX, FKBP3, HAVCR2, ARV1, COMMD1, COA7, UFL1, EIF2A, BMPR2, PROSER1, RPL31, HLA-DQA1, AVIL, SERPINA1, SFXN1, KCNMB1, NID1, TRIM14, TRIM44, RPL19, NUDT14, THBD, ERH, TMTC2, MPO, INHBA, TIMELESS, FBXO41, CCNB1, ITFG2, MAK16, BTNL8, MGAM2, DGCR6L, GTPBP4, CYC1, MRPL50, ETHE1, XKR3, GATB, METTL2B, MIS18A, CSTF3, MGMT, GPRIN3, SPICE1, S100A12, TFB2M, ICAM1, FAM20C, AKAP11, TIMM10, NAGA, POLR1A, TRAPPC2L, FAHD1, EXOSC8, AIMP2, DCPS, LRRC58, RPLP2, GDPD5, CD1A, RPL35A, TMEM38B, RUSF1, MYO1G, IER5, SCD, LTF, NOC2L, SMYD4, NTHL1, NDUFAB1, LMAN1, ARRDC4, IMP4, TMSB10, DLAT, GADD45GIP1, RNF125, POGLUT3, GEMIN6, KMO, MTAP, CLEC12A, MSANTD4, BDP1, GALNT6, FGL2, POLR2L, LRRN1, UBIAD1, CENPH, LRRC70, HEXA, FAAH, SEMA3C, SNX30, TRANK1, FSTL3, NAMPT, PARPBP, EEF2, MBTPS1, CHD6, DPCD, LRPPRC, ISG15, RPL26, EEFSEC, EIF2AK4, PRKCA, CD1D, SPDL1, APOBEC3C, TMEM245, FBXW9, DUSP3, AEN, SUCNR1, C4BPA, PRTN3, N4BP2, SMIM10L1, THBS1, SELL, ZNF22, DDX60, PPBP, TYW1, PLAAT4, ITGA2B, PSMC3, XKR8, DUSP7, HNMT, VAT1, CD48, APMAP, TPX2, GRAMD1C, CCDC6, KCTD12, MTPAP, NEMP2, PI4K2A, DUS3L, DDX1, KCNH7, CNTNAP3, TBC1D12, CYRIA, ANKRD33B, H4C8, TGFBI, RPS6, SLAMF8, SSRP1, PIGW, RTN4IP1, HERC2, ANKRD22, ERI2, ABCD3, SRM, MAP3K20, GALK1, ABCB10, TYMS, CUL5, PIWIL4, APIP, LRRC41, RLIG1, E2F2, ELANE, BAG3, MRPS17, TP53I13, RAB39A, ACTR5, METAP2, ARL14EP, SPOCK1, LSG1, NME3, PREP, AGPAT5, CACNA2D3, MIER2, EEF1E1, PPM1K, RUVBL2, RNASEH2C, GCHFR, PDK4, ADHFE1, PIH1D1, MRM3, TTC7B, DYNC2I2, SELENOH, EEF1G, ELAC1, MTG1, GPR137B, IFI27L2, SVIP, GPR160, TMEM109, ABCA13, H4C3, NR2C1, NUDCD2, SLC16A14, UGGT2, SIRAL1, CDC23, CCDC167, STING1, KLHDC8B, MERTK, NDUFA9, ADARB2, RPS8, CCDC69, DEFA4, FAM117B, EMG1, GCN1, HINT2, NEIL3, RNASE3, DCP1B, MRPS23, TENT5C, MMP25, RESF1, NELFCD, SPTB, HERC5, UBXN2A, QRSL1, CDCA5, LGALSL, KBTBD6, NDUFAF2, FOS, PRPF39, TMEM192, GTF3C6, TIMCC, SLFN5, CYTH4, ALPL, CLEC6A, HBA2, YDJC, MTMR11, ZNF880, GLMN, ORM1, IL1R2, SRFBP1, TLR6, CDC42EP2, RPS7, SLC51A, RPGRIP1, CLEC9A
Column: EMS152526-supplement-Supplementary_Tables.xlsx-Table_S9-Unnamed_1
Caption: of PB or BM samples from control subjects and age-matched individuals undergoing G-CSF treatment (**Supplementary Tables 1-6**)

Genes (295): IGFBP7, STX18, CACNA2D4, MAST4, GPRIN3, AMPD3, C14orf119, ANXA5, GALNT2, MRPL13, MROH6, UFC1, CCDC167, CX3CR1, NDUFB7, FDX1, TMEM144, CSNK2A2, HDHD2, CCM2L, IRAK2, ARL6IP5, IDH1, CTSH, C1QBP, HSD3B7, GSS, GPR141, DPAGT1, VWA5A, TRIO, EMILIN2, PLA2G15, PROS1, PPM1N, MSMO1, QSOX1, SLCO4A1, GTF3C3, NABP2, WDR70, TBL2, ZEB2, ZNF318, GPX7, SQLE, GTF3C6, C8orf33, CGAS, GTF2H5, CCDC127, PRADC1, SYT11, RDH11, HBA2, E2F2, SETD7, WDR12, HSPA1B, SLPI, COLGALT1, SLC39A7, CYSTM1, CR1, GGT1, FAABTP, FH, C17orf75, TMEM119, KLHL6, GPR137B, MRPL19, FBN1, ASB1, MTCH2, COXFA4, ARL14EP, AKR1C1, AGK, CMAS, S100A10, ARHGAP31, OPLAH, TFF3, CPSF3, COX7C, COQ5, DHX32, ATPAF2, MYO9A, RAB38, STIMATE, MREG, MMAA, TRMT6, LRP1, LTF, AGPAT4, UCP2, IL15, SYNE1, SMIM10L1, SLC2A1, GCHFR, SELENOH, PRKCA, CYC1, LRMDA, SPRY1, TUBE1, CARD14, POLR1F, DNAH10, IRAK3, DYTN, HPF1, FUCA2, GNA15, SLC25A40, DYNLT2B, GOSR2, FARSA, FCER1G, UNC5A, MERTK, CEBPE, FUT7, COX11, CCL3L1, NTSR1, RTCB, VAT1, CD52, ATP5MC3, LAIR1, SDHA, CYB5R1, SH3PXD2B, PAPSS1, BLMH, PPM1L, UQCRC1, ZNF526, STING1, ABCD3, CDC42BPG, HEMK1, MMP9, ADH5, ARMH3, RASSF4, ENTPD7, PTRHD1, CD300LD, NDUFA8, SCRN2, ATP5PB, NDUFS8, MACF1, EID1, S100A4, APCDD1, POLR2L, SPA17, PLAGL2, CHMP4C, RAB1B, TMED9, ADAP2, MEI1, KL, PGM2L1, CPT1A, GLOD4, SLC18B1, TAF1B, SERPINB10, TKFC, WDR11, PIH1D1, MVD, KCNH3, SUCLA2, PCOLCE2, RAB3A, SRD5A1, CYYR1, SLC25A24, SNX9, ZNF25, GNS, DCTPP1, SEC31B, NRIP3, ERH, ANKRD34B, SHLD2, SCPEP1, SLC7A5, PRTN3, OLFM4, NSMCE1, CWC27, SAMM50, ANKRD13C, DDX1, ITGB1BP1, WDR77, COQ3, FAM151B, LRRC40, FAM20A, LRPPRC, CRIP1, GRK3, PEX7, NCKAP1L, CLEC4D, ZNF254, TMT1B, PRDX2, PDLIM1, ERAL1, GALNT6, FANCF, ZZZ3, CAPN13, PNMA1, CST7, ROM1, IER3IP1, ADCY3, RAD50, PECR, NICN1, IMPACT, OTULINL, RPL22, PLAC8, PLGRKT, ATP9A, MVB12B, PTPN9, PIAS3, GLCE, HEXA, DNAAF1, TPK1, TNF, ANXA6, TCAF2, DUSP16, EMB, HEATR6, ENO1, FAM89A, HK3, CLEC6A, RETSAT, EEIG2, LZTR1, MLXIP, UBTD2, DACH1, BPNT2, MST1, CCDC134, TTC9C, DDAH2, IAH1, MRPL30, FAHD2A, METAP2, ALG1, RPL5, PRIM2, GPAA1, FSTL3, FSTL4, SMPDL3A, ENPP4, MAPK6, RBBP9, ZNF589, BBS1, SERPINA1, A1BG, ZC3H12A, NLRC4, LILRA6, CR1L, SGPP1, NCKAP5L, ACP3, S100A12
Column: EMS152526-supplement-Supplementary_Tables.xlsx-Table_S13-Supplementary_Table_13_Overlap_among_over-expressed_genes_in_NDNs_from_G-CSF-treated_donors_HSC-T_or_PDAC_patients
Caption: of PB or BM samples from control subjects and age-matched individuals undergoing G-CSF treatment (**Supplementary Tables 1-6**)

Genes (144): H2BC5, CD74, SSB, GBP5, MAPKAPK3, MYDGF, BRMS1L, TIMM10, HLA-DMA, CCRL2, CNP, CHRNB1, SLC22A16, STN1, TEX12, TRIM22, RAB12, HBB, HLA-DMB, H2AC13, LACTB, PRKCE, BST2, HLA-DRB5, TMEM60, GCH1, EXT1, LHFPL2, TMSB10, SLC4A5, TMEM62, ERI1, HDIP1, SLC20A1, SNRPF, TFCP2L1, TNFRSF10A, ALDH1A1, TTC38, GIMAP1, CXCL10, IL27, SESTD1, PML, PTX3, ANKRD22, HS3ST3B1, DNAJC15, MRPL27, S1PR3, HHEX, KCNJ2, PSME2, PER2, APOL6, LMNB1, CAMP, PLSCR1, BATF2, PAG1, UBXN10, SLFN13, MRPS18B, SDHAF3, HSBP1L1, MT2A, GBP4, PPA1, FBXO6, EAF2, SMTNL1, MAD1L1, SOCS1, LYG1, ZNF165, GBP1, H3C10, TMEM38B, IFIH1, OAS1, LGALS3BP, H4C8, OLIG1, DUSP3, DMAC1, RCVRN, APOBEC3G, JAG1, APOBEC3C, ARPC5L, TSNARE1, ACAT1, PLAUR, CD69, RPS6KA2, OTUD1, WDR43, SLAMF8, SNX8, NRIP1, RIMKLB, DUSP5, RMND1, AIM2, LAP3, DHX58, CMC1, SMCO4, NIFK, SLFN5, GLMN, SAP30, ARSB, EPB41L5, VAMP5, IGFLR1, TMEM192, ARMH1, BIRC3, ATP1B3, CALHM6, OASL, PPM1K, GBP3, GGA2, RIPK2, MRPL14, BRIX1, VAMP8, IGF2BP3, GALM, SCCPDH, TMEM242, RGCC, KLF9, INHBA, PLAAT4, HLA-DRA, H2BC12, DDX60, CDCP1, IFI35, ANXA2R, HLA-DPB1
Column: EMS152526-supplement-Supplementary_Tables.xlsx-Table_S13-Unnamed_1
Caption: of PB or BM samples from control subjects and age-matched individuals undergoing G-CSF treatment (**Supplementary Tables 1-6**)

Genes (14): SMN1, INHBB, DDIT4, ZNF608, ZNF443, ECHDC3, EXOC4, ST6GALNAC3, IL18RAP, SAMSN1, VWA8, H2BC21, KBTBD6, TPST1
Column: EMS152526-supplement-Supplementary_Tables.xlsx-Table_S13-Unnamed_2
Caption: of PB or BM samples from control subjects and age-matched individuals undergoing G-CSF treatment (**Supplementary Tables 1-6**)

Genes (114): DEFA3, ANXA1, PLEKHG1, TRIM44, SELENOW, CEACAM6, PSMD14, LARP1, EGR1, LCN2, SEM1, ETHE1, HAVCR2, EXOSC4, CDR2, MAP2K6, SLC51A, SPTSSA, HP, COL17A1, NDUFA9, GSAP, LRRC8C, FCGR1A, VNN1, STAMBPL1, RAP2B, CATSPER1, PIWIL4, ELANE, FASTKD3, MAIP1, PFKFB2, VILL, MPO, LRPAP1, UGCG, IL10, TP53RK, ARHGAP21, ANKRD55, ZNF366, PSMC2, RNASE2, CD63, CTSO, N4BP2, NECAB1, MT1X, ANKRD40, ATP13A3, GSDMD, CNIH4, MCEE, RIDA, NDUFS4, PHLDA2, LGALS1, CEACAM8, ESD, ZDHHC19, HES1, COMMD1, PNP, TBC1D8, RAB20, S1PR1, NAIP, LRRC70, EIF3E, SUCLG2, BATF, RSL1D1, MYO10, HGF, SRD5A3, MACF1, CTSG, CD300C, TIFA, GPR84, MRPL15, MAFB, GAS7, NUDT19, RNF144B, CPNE5, RNASE3, NKG7, CISD3, MAP3K20, CD300E, DEFA4, CD9, TUBG1, PROSER1, SLC9A9, FUT4, C3AR1, VSIG10, SGSH, PDSS1, ACAA2, FFAR3, SH3RF1, CD48, PREP, INTS13, BPI, MSC, COX6C, MCEMP1, SERPINB9, TDRD9
Column: EMS152526-supplement-Supplementary_Tables.xlsx-Table_S13-Unnamed_3
Caption: of PB or BM samples from control subjects and age-matched individuals undergoing G-CSF treatment (**Supplementary Tables 1-6**)

Genes (9): CD177, ARID5B, PTGER2, SFXN1, IL18R1, CYP1B1, PSTPIP2, TLR5, FKBP5
Column: EMS152526-supplement-Supplementary_Tables.xlsx-Table_S13-Unnamed_6
Caption: of PB or BM samples from control subjects and age-matched individuals undergoing G-CSF treatment (**Supplementary Tables 1-6**)

Genes (827): WARS1, TAGLN2, FCAR, BCL3, HLA-DPB1, GYG1, MAFB, PPP1R12B, APOL6, OGFRL1, FOLR2, OLFM4, MLXIP, HSPB1, ADGRE3, ETHE1, DDX3Y, H1-3, AIF1, CXCL12, PPM1N, IER2, CD36, ATP2B1, MT-CYB, MAPK14, SLC25A24, IFIT2, ITGB1, LFNG, FAM133B, GCLM, SERPING1, FAM89A, PFKFB3, H2AJ, GAS7, LSM6, TDRD9, OASL, HSD17B4, PER1, ZDHHC12, TCN1, PKM, PDE4B, PNPLA2, LBR, PHTF1, TRANK1, TPST1, CXCL1, RCBTB2, ANXA6, HES1, CRISP3, TYROBP, EIF3E, ZEB2, GBP1, CR1, LEPROT, BST2, MEGF9, PLEKHO1, SAMSN1, NKG7, PTPN22, HGF, RBM38, LAP3, IL1B, LACTB, IFIT1, TIMM17B, UGCG, ST8SIA4, RPL18A, PTGS2, TMPO, ATP2A3, MGST3, FKBP5, GRINA, ELL2, CASP5, HBA1, EEF1B2, RPL3, MMP9, CSF3R, RPS23, EGR1, LGALS1, IFI6, MAPK6, SEC14L1, ZDHHC20, GAPDH, CX3CR1, RGS2, PLAUR, RAB11FIP1, SERPINB10, IRF7, AMPD2, ZNF267, NAAA, IFI30, STXBP2, NEDD9, VCL, IRF9, SPN, GADD45B, CXCR4, PDE4D, IL1R2, PAPSS1, HIPK2, DOK2, TUBA4A, DDX60, SCPEP1, DENND3, IGF2R, TLR4, CCL3L1, ISG15, UBE2L6, TPX2, HLA-DQB1, TREM1, MKI67, IGF1, NABP1, VIM, INSIG1, EGR3, RPLP0, CPVL, ROPN1L, ABHD5, DEFA3, SIGLEC10, ETV7, NIBAN1, PLBD1, CEBPE, RAB20, IFIT5, BCL2L11, SCARF1, ZNF445, CD63, CD74, SPINT2, GSTO1, TXNIP, ZBTB16, ENPP4, MX2, CST7, TENT5A, UPP1, GPI, PDHA1, BMX, CLEC7A, PADI4, SLC25A37, RHOQ, LIPA, ID2, IFITM1, SVIP, HLA-DRB1, MIMS2, PGPEP1, CARD16, GIMAP4, GABBR1, NFKBID, TP53I11, CLEC5A, TLR5, LTA4H, SLPI, PHLDA1, SEC63, MMP24OS, CEACAM6, PSMB6, LGMN, CTSG, FOLR3, CYP1B1, RPSA, TIMP1, RPL4, CXCL8, PCBD1, PTPN2, SLC35E3, LCN2, GBP2, ABCA13, GADD45A, RPS19, PGS1, RFLNB, PNP, MAFF, OTOA, FCGR3A, MPEG1, COX7A2L, SLC25A6, SAP30, FABP4, EPSTI1, RPS5, FOSB, RHBDF2, PTMA, STAT1, YWHAH, OAS2, CEBPD, NUDT5, FOS, FIS1, SAT1, ANXA4, CBX6, PSENEN, AIM2, MOSPD2, NCOA7, CD52, TSPAN2, MGST1, H2AC6, PRNP, G0S2, ZFP36, CCNA2, NUSAP1, CHD4, OLR1, MT1F, KBTBD6, PSME2, MAN1A1, COL17A1, PCLAF, MARCHF1, PGGHG, HNRNPA1, PMAIP1, CLC, FAR2, IDS, DCAF12, BCL2L1, ABCA1, ATP8B4, TFF3, FLNA, APOL1, SLC30A1, HBA2, GCH1, CD84, NCF1, RCN3, ETS2, RESF1, MME, SHFL, SUSD3, SECTM1, BTNL8, PDXK, THBD, DPYSL2, TSC22D3, CSNK1D, DLGAP5, PLAAT4, SERPINB9, HLA-DPA1, CD5L, HBM, DDX3X, GBA1, ADD3, CD46, LYZ, IRS2, SERF2, SLC7A5, C9orf78, ISG20, C1GALT1, SIL1, MROH6, MT-ND3, RPS2, SCLT1, HLA-DRB5, RNASE2, HLA-DRA, CD24, H2BC18, CCNH, FBXO7, EZR, UBA52, FABP5, WDR83OS, CCL5, CHI3L1, TLR2, SULF2, BSG, RTF1, LDHA, TP53I3, RPL39, SPIC, LIMK2, CDK5RAP2, PLEKHG3, CARD6, TNFAIP2, AGFG1, C1QA, NAIP, KREMEN1, MPO, FCGR3B, HAL, RASSF3, RPIA, ITGAX, DOCK5, NXPE3, HK3, ZNF44, IDNK, CYTH4, BLOC1S6, IRAK3, MACF1, TAP1, RAF1, ZNF770, PPIF, KLHL5, RIOK3, BAG1, AGO2, CHST15, RHBDD2, SETX, CAMK1D, ATG2A, SELENOW, KAZN, AHNAK, ARAP2, ZBP1, STAT2, DUSP1, BEX3, AZU1, CCL18, RNASE6, RRM2, BLVRB, SAMD9L, NSMAF, CHSY1, ARMH1, HCFC1R1, ARHGAP25, GUK1, ATAD2, CHIT1, IFI27, NXT1, RGL4, SPATA13, SEPTIN1, IER3, STMN1, CTSS, LMNB1, DNAJC4, GPR160, LGALS3, MMP8, ENTPD4, SIGLEC5, ALOX5AP, SULT1A1, TSPO, TRIM22, TMEM38A, DSE, STX12, ARPC5L, GM2A, YPEL3, DAB2, MTDH, TNNI2, XAF1, S100A8, GLUL, CNTNAP3, C1QB, C3orf62, ADGRE2, PTGER2, HCST, SPTSSA, EIF2AK2, PIM3, PSMB8, ZNF217, NSUN6, VCAM1, PLAC8, SNCA, PDGFC, MT-ND4, GYPC, BOD1L1, H1-10, NFE2L2, JUND, F5, MT1X, SELENOP, BCL2L15, FSTL3, ADA2, CAMP, TMEM170B, TRPS1, RPL22, CMPK2, ANXA2, IL18RAP, SIN3A, MX1, MARCHF2, ATM, TRERF1, NUP98, SYNE1, RIGI, PARP10, SMARCD3, BIRC5, PHACTR2, ICAM1, NTNG2, ARL4C, MT-CO3, KBTBD7, ZDHHC19, BIRC3, DSC2, CPD, MCEMP1, TMCC1, CPPED1, PARP14, GALNT14, SAMD9, MPZL1, MEF2C, SYAP1, SAMHD1, NFKBIZ, MS4A6A, GBP4, TWF2, PRDM5, TLR10, ALPL, RPS12, HMGB2, IFIT3, INHBA, ALAS2, HBB, ACER3, SMAP2, TUBB, AGL, CD177, RPL36A, RPL26, RHOB, RPL5, IFI44, MT-ND2, ADSS2, CFD, POU2F2, SLA, RPL7, FCN1, CD44, CITED4, NRIP3, SAMD4B, NECAB1, MT-CO2, ALDH2, CYTIP, ERH, RPL10, HLA-DMA, LRPAP1, SGK1, JUNB, TYMS, PGLYRP1, PIM1, CENPF, KLF10, SLC25A39, TBCB, HNMT, TFDP2, MKRN1, SMCHD1, PPM1F, BPI, HLA-B, CTSD, DUT, VAMP5, CD163, SERPINB2, ETS1, PRDX1, CHCHD6, CKS1B, MYADM, LTF, CLEC4D, SSH1, VSTM1, GBP5, IFI44L, NT5C3A, TRAPPC6A, RPS18, FKBP8, ARG1, SDC3, HLA-DQA1, IFI35, CCL2, RPL23A, ZNF117, GALNT2, C1orf56, ADAM15, AP1S2, PKN2, CXCR2, FAM20A, ADM, FGL2, RBP7, CCL8, LRP10, BCL6, GSTP1, APOC1, SPAG9, ATP1A1, PHC2, UBC, TNFAIP3, HP, HPGD, RPS6KA2, CLU, ELANE, CD99, EVI2A, IL18R1, CYFIP2, ARL5B, NFKB2, SOCS3, LEPROTL1, TOB1, NCOA4, OPLAH, PTX3, NDUFAF6, C1QC, PIGX, RABAC1, RNASE3, SYTL3, YPEL5, ARRDC4, PLXDC2, CD274, TMEM154, YBX3, TPM1, BBLN, RPL36, H1-0, BNIP3L, IL32, ADISSP, PEBP1, OAS3, FAAP20, LPIN2, ANKRD34B, SLC2A3, PHACTR1, TMEM123, LILRA6, KLHL8, CEACAM8, CDCA7L, SPRY1, CD82, ATP13A3, MS4A4A, AGPS, JUN, EPB41, TMEM106C, SFXN1, EXOSC4, RPS6KA5, UBE2C, RPS4X, TIFA, DACH1, CYP4F3, CYRIA, OTUD1, CYBB, FABP3, ANXA1, CBR1, MT-CO1, NRIP1, HBD, EAF1, RSBN1, ROGDI, OAZ2, DDX60L, MT-ATP6, PPP1R15A, PGM2, MAP4, UBB, APOE, STOM, NDUFC2, CCDC85B, MPC2, PSMB9, CHCHD10, RPH3A, NFKBIA, ANKDD1A, RGCC, DPEP2, PTTG1, ZCCHC2, OAS1, HSPA5, TRIM38, LY6E, DEFA1B, CA4, KLF2, CLINT1, CDKN1C, AHSP, PRTN3, RNF144B, GPNMB, CTSH, VOPP1, CLEC2B, ZFP36L1, LAIR1, ADGRE1, FRMD4B, PARP12, CLEC12A, FFAR2, RPL13, PPIA, FCER1G, MTHFD2, ADNP2, GLRX5, RNF213, HPSE, ERV3-1, CCR1, PI3, SH3BGRL, JAG1, TOP2A, MBOAT7, TFDP1, MT-ND1, MAP3K20, MEF2A, CHD1, VNN1, ARRDC3, DEFA1, CPNE3, EIF1AX, JDP2, TPM4, CTNNB1, NRGN, GPR84, SMPDL3A, UGP2, VNN2, EMILIN2, LILRA5, NR4A2, MXI1, CAPG, LY96, NDUFB2, MLLT6, NUPR1, KCNJ2, NSUN5, TRIM25, MT2A, ARHGEF40, ZFP36L2, SH2B2, RABGAP1L, CEACAM1, HSH2D, POR, LDLR, FBXO5, LPAR2, BHLHE40, KATNBL1, HSPA6, JAK3, BTG2, EEIG2, CKAP4, PAXBP1, RIPOR2, DDAH2, RETN, GSDMD, RGS10, CLEC4E, CTSC, NLRC4, MS4A7, COLGALT1, PCNA, SBNO2, CD300E, IFITM3, RPL10A, MBP, CD14, PTGER4, ITGA6, HMGN1, CST3, MAF, FCGR1A, MS4A3, H4C3, TOP1, DEFA4, SREK1IP1, ATP6V1C1, BATF, VCAN, HERC5, ZC3HAV1, ASPM, PRKDC, RAB13, IRF1, CYSTM1, S100A12, HMOX1, ERGIC1, NDUFB9, S100A10, PRELID1, RSAD2, EDN1, NUCB2, YBX1, MAML2, GSR, ORM1
Column: EMS152526-supplement-Supplementary_Tables.xlsx-Table_S26-Unnamed_1
Caption: of PB or BM samples from control subjects and age-matched individuals undergoing G-CSF treatment (**Supplementary Tables 1-6**)

Paper: PMC7615267 (part 1 of 7)
